Source: Rummagene, which extracts columns of genes from supplementary tables. Genes are given as human symbols even where the study used another organism, and not in the table's order.

Genes (7): SKIC8, MEI1, MEI4, SPO11, REC114, RAD50, IHO1
Column: ijms-20-04718.nxml--Unnamed_4
Caption: Spo11 does not act alone, as many other accessory proteins participate in the catalysis (**Table 1**)  Characterized proteins involved in meiotic double-strand breaks (DSB) formation in different organismsMEI1MEI4IHO1SPO11TopoVI BP31cometREC114WDR61RAD50NBS1

Paper: PMC6801837
